Gene lists read by software from the paper's tables and supplementary files (Rummagene). Names were converted to human gene symbols, whatever the organism studied; row order is not kept.

Genes (32): CD79A, KIR2DL3, KIR2DS4, STAT6, IL21, CCR8, CD8B, HLA-DPA1, STAT5A, CD68, KIR3DL2, STAT4, KIR2DL4, HLA-DRA, IL17A, GZMB, IL13, STAT5B, HLA-DQB1, MS4A4A, STAT1, IRF5, CCR7, IL10, KIR3DL1, KIR3DL3, LAG3, CD3E, VSIG4, CTLA4, STIM1, CD2
Column: 41065_2022_Article_229.nxml--Description
Caption: Given that LPAR**2**  Correlation analysis between LPAR2 and relate genes and markers of immune cells in TIMERCD8 + T cellCD8BT cell(general)CD3ECD2B cellCD79AMonocyteCD115(CSF1R)TAMCD68IL10M1MacrophageIRF5COX2(PTGS2)M2 MacrophageVSIG4MS4A4ANeutrophilsCD11b(ITGAM)CCR7Naturalkiller cellKIR2DL3KIR2DL4KIR3DL1KIR3DL2KIR3DL3KIR2DS4Dendritic cellHLA-DQB1HLA-DRAHLA-DPA1BCDA-1(CD1C)BDCA-4(NRP1)CD11c(ITGAX)Th1STAT4STAT1IFN-γ(IFNG)TNF-α(TNF)Th2STAT6STAT5AIL13TfhIL21Th17IL17ATregCCR8STAT5BTGFβ(TGFB1)T cell exhaustionCTLA4LAG3TIM-3(HAVCR2)GZMB

Paper: PMC8896370
